Paper: PMC7069322
Gene lists read by software from the paper's tables and supplementary files (Rummagene). Names were converted to human gene symbols, whatever the organism studied; row order is not kept.

Column: ECE3-10-2284-s001.docx-1-Gene_name
Caption: zebra finch (Taeniopygia_gutattata‐3.2.4), collared flycatcher (FicAlb1.5), and American barn owl (ASM68720v1) described in Table **S1**  Click here for additional data file
Genes (51): ASIP SRD5A2 TYR AGRP TUBB3 SLC7A11 FURIN POMC PAM SLC45A2 MBTPS1 ESR1 AR MRAP2 CREB1 CTSV HPRT1 PCSK7 GAPDH TBP EEF1A1 RPL13 ESR2 SOX10 OCA2 HSD17B3 PCSK4 TYRP1 CYP19A1 CTSL HSD17B1 PCSK2 MC2R ESRRB MC4R CORIN CTHRC1 PCSK1 CYP11A1 PMEL PGR SRD5A3 CPE MLANA MC1R MC3R FAM20C DCT MC5R PCSK6 SRD5A1
